Paper: PMC12199343
Source: Rummagene, which extracts columns of genes from supplementary tables. Genes are given as human symbols even where the study used another organism, and not in the table's order.

Column: ADVS-12-2500599-s001.docx-0-Gene
Genes (12): ANGPT2 ANKS6 BGLAP COL18A1 COL1A1 FGF2 GAPDH PDGFA PDGFB PECAM1 RUNX2 VEGFA
